Paper: PMC5966562
Gene lists read by software from the paper's tables and supplementary files (Rummagene). Names were converted to human gene symbols, whatever the organism studied; row order is not kept.

Column: fmicb-09-01019.nxml--Target_mRNA
Caption: Table **1**  Primers used for gene expression analysissXBP1RFX1TAP1IL18BCAP31B2MGUSB
Genes (6): TAP1, BCAP31, RFX1, B2M, IL18, GUSB

Column: Table_1.XLSX-Foglio1-Table_S1_Predicted_miR-346_target_genes_found_using_both_miRWalk_2_0_and_miRTarBase_tools
Caption: miRTarBase. The joined results allowed us to identify 76 predicted target genes (Supplementary Table **S1**)  Click here for additional data file
Genes (76): MAPK8IP1, PIK3R3, PPP2R1B, RFX1, EMC8, MOB4, CCHCR1, PSMD1, CD164, SLC39A1, SBF1, CFLAR, INPP5J, SETD4, APLP2, TERF1, CKB, BTK, BDH2, CD247, BCAP31, CRELD1, MAP7D1, RPL30, PRDM16, PSMA3, TEAD2, PTGS1, ENTHD1, TAP1, CNN2, FAM107A, PDPK1, HSPE1-MOB4, SSH3, PVR, HRK, IL11RA, GFUS, MED16, GSK3B, GALT, GPI, ETS1, TENT5A, POLD3, POU2F1, CNPY3, GGT5, DGCR2, IL18, EZH1, USP22, IFNGR2, RAD51AP1, FOXF2, LIMK1, RXRB, FNTB, ZFP36, ZNF417, PRMT5, LIF, BCOR, RAD54B, NR6A1, PLEKHG4, KMT2D, HNRNPA3, EFEMP2, NR2F6, ZCCHC24, GJC2, ASGR2, BSCL2, DCAF11
